Paper: PMC9555294
Source: Rummagene, which extracts columns of genes from supplementary tables. Genes are given as human symbols even where the study used another organism, and not in the table's order.

Column: mmc1.docx-0-Set
Genes (14): PSMD1, RPS13, RPS15, RPS16, RPS17, RPS18, RPS19, RPS20, RPS21, RPS23, RPS24, RPS25, RPS26, RPS5
